Paper: PMC10988300
Gene lists read by software from the paper's tables and supplementary files (Rummagene). Names were converted to human gene symbols, whatever the organism studied; row order is not kept.

Column: jcav15p2561s1.pdf-0-Unnamed_2
Genes (24): CDC5L FAM120A HMGB1 HNRNPA3 HNRNPH1 HNRNPU ILF3 NEURL4 NOP56 PABPC1 PDHB RBM14 RPL10 RPL10A RPL13A RPL7A RPS16 RPS3 RPS5 RPS8 SAFB SMC3 UPF2 USP15

Column: jcav15p2561s1.pdf-1-EIF4A1
Genes (35): BUB3 C1orf35 CEBPZ CSE1L DDX55 DDX56 DNAJC9 EFTUD2 EXOSC8 FAM120C FXR1 GNL2 HNRNPL HSPA4 IGF2BP1 KHDRBS1 KPNA2 LBR MCM3 NCOA5 NOP2 PAICS PGK1 PWP2 RPL34 RPL35A RPL37A RPL38 RPS23 RPS7 RRP12 SPOP SRPK1 SRSF4 ZC3HAV1

Column: jcav15p2561s1.pdf-2-PABPC4
Genes (33): ABAT ACAD11 ACTR1A CCNB1 CRTC3 DBR1 DDX24 DHX16 EIF3I ENO1 EVC2 FKBP4 HACD3 HSDL1 IARS1 LIN28B LUC7L3 MFAP1 PHAX PHB2 PPHLN1 RECK RPS26 SLTM SMC1A SMC6 TAF15 TCP1 TMPO TUBAL3 UBA1 ZNF512 ZNF598

Column: jcav15p2561s1.pdf-3-PDK3
Genes (33): AKAP8L API5 CHLSN DDX39B DHX29 DHX37 EIF4A2 EIF5B ETFA FAM50A GOT2 H2AC1 HNRNPF HSD17B10 HSD17B12 KPNB1 MAPK7 MPG MRPS26 NOSIP NUDT5 NUP50 PRDX2 PSMC3 RPL7L1 RRS1 SDHA SLC25A1 SPATS2 TSR1 TXNDC5 USP5 WDR82

Column: jcav15p2561s1.pdf-4-MAP3K20
Genes (34): AK2 ATP5PB CAND1 CPNE8 DPYSL5 EIF2A EIF6 ELAC2 EXOSC2 EXOSC4 FAM32A FOXRED1 HBA1 HMGA2 HRG ILDR1 KIF11 LRPPRC MACROH2A1 NOB1 NOM1 PLXNA4 PRRC2C PSMC5 RPRD1B RPS20 RPS27 SETX SLC3A2 SMCHD1 SRSF6 TMEM200C UPF1 XPO5

Column: jcav15p2561s1.pdf-5-H2BC18
Genes (34): ADH5 BYSL COPB1 EIF3A EIF4E EIF5 FRG1 FRY HS2ST1 IMMT IPO7 KBTBD3 LARP4 LARP4B MAGOH MIF NACA NPEPPS OGDH PABPC3 RAN RELL2 SKP1 SMN1 SMU1 SRSF12 TKT TMEM131 TOP2A TRIM28 TRIM56 VDAC3 VTN XRCC6

Column: jcav15p2561s1.pdf-6-PFKL
Genes (34): ACCS CANX CAPZA1 CTTN DCAF7 ELP1 EMG1 FAM161A GSTP1 HMGB1 MCM5 MYH9 NUP153 PATL1 PCNA PDIA4 PPP2R1A PRIM2 PRKACA PRRC2A PSPC1 PWP1 RBM5 RDM1 RPL36AL SAMHD1 SRSF10 STIP1 TARS2 TSLIG3B VMA12 XPO1 ZCCHC3 ZNF292

Column: jcav15p2561s1.pdf-7-EIF3F
Genes (33): ACAT1 APOL5 ARF4 ATP1A2 ATP6V0A2 C1QBP CPA5 DNAJC19 ECI2 EIF3L IPO5 KATNB1 KIF2A MAZ MOGS MRPS23 NOL11 NOP16 PARK7 PCDHGB3 PDIA3 PGAM1 PON1 PRPS2 PYM1 SF1 SGPL1 SND1 TUBB4B VCL WDR33 YWHAQ ZNF326

Column: jcav15p2561s1.pdf-8-PPIB
Genes (29): ARCN1 ARHGEF12 ATP2A2 BRCC3 CDC73 CDIPT CEP78 DCTN2 DHX40 GMPS IMP4 LARS1 LAS1L MARCKSL1 MCTS1 MRPL38 NGDN NME7 PFDN2 PRKAR2A RAB7A SAMM50 SLC1A5 SNTB2 SPATS2L TOE1 WDR18 WDR76 ZC3H7B
